Gene lists read by software from the paper's tables and supplementary files (Rummagene). Names were converted to human gene symbols, whatever the organism studied; row order is not kept.

Genes (26): ABCA2 BIRC5 CDC42SE2 CTBP1 ELAC1 EML1 FBXL7 FBXW7 GRB14 HS6ST1 JAK3 KHDRBS3 KIAA0319L KIF6 LRMDA MECR MTM1 MYO18A NRG1 NT5C1B ST6GALNAC3 TRPS1 USE1 VEGFC ZC2HC1B ZNF496
Column: nihms187230.nxml--Gene
Caption: ABI 3730 platform. Subsequently, 28 deletions and 6 inversions were validated as somatic events (**Table 2**)  Validated structural variationsZNF496ZNF496, C6orf94C6orf94GRB14ABCA2EML1USE1KIAA0319LVEGFCJAK3MECRST6GALNAC3NT5C1BHS6ST1CTBP1AK057233FBXW7FBXL7CDC42SE2CTNNA1, LRRTM2, MATR3, SNORA74A, SIL1KIF6NRG1TRPS1KHDRBS3C10orf11MYO18ABIRC5ELAC1MTM1

Paper: PMC2872544
